Gene lists read by software from the paper's tables and supplementary files (Rummagene). Names were converted to human gene symbols, whatever the organism studied; row order is not kept.

Genes (143): ABAT, ABHD12, ADAMTS19, AFG2B, AK3, ALPK3, AMFR, AMHR2, ANAPC13, AP3M2, ARNT, ATP5IF1, ATP6V1E2, BRI3BP, BTBD3, CCDC85A, CHURC1, CLEC4D, COL15A1, COMMD2, CPNE1, CRYZ, CTSF, CWF19L1, DAB2, DBX1, DENND5B, DYRK4, EEF1AKMT3, EGLN1, EIF2AK1, EIF4E, EIF5A, ELP5, ENPP4, EPHB6, ERAP2, ESPNL, F2RL1, FAM174B, FAM217A, FEZF1, GMFB, GNPAT, GPX7, GRTP1, GUF1, H2AC8, HAPLN1, HAPSTR1, HLA-DMB, HMBOX1, HMGN1, HMOX2, IFI27L2, INSM1, KANSL2, KBTBD8, KCTD10, KCTD14, KDELR3, KYAT3, LDHC, LEPROT, LIAT1, LINS1, LPCAT2, LRPPRC, LRRC58, LTN1, MCOLN2, METTL27, MGMT, MGST1, MICA, MUCL1, NMRK1, NRIP1, NT5C3B, NUDT12, NUDT2, OR11L1, PANX1, PENK, PEX11G, PGM2, PHB2, PIGN, PIGP, PIK3C2A, PNMA8A, PPIL3, PRKCQ, PSEN2, PSG4, PSG7, RABEP1, RBM43, RFTN1, RGMA, RHOJ, RNASET2, RPL22L1, SCARA3, SEMA5B, SGTB, SH3RF3, SHTN1, SIVA1, SMIM8, SNX19, SNX29, SOCS1, SOHLH2, SPSB2, SRGAP1, SRP14, STOML1, SUSD1, TAP2, TAPBPL, TEAD3, TIMM10, TMEM107, TMEM51, TOMM5, TRAF4, TRAPPC4, TRIM4, TUT7, ULK4, UROS, VEPH1, VEZT, WDR6, WWOX, XRN2, XRRA1, ZBTB5, ZNF583, ZNF79, ZNG1A, ZSWIM7
Column: 13073_2020_759_MOESM14_ESM.xlsx-Sheet1-Unnamed_1
Caption: 2. The eQTL and meQTL results (FDR = 5%) are described in Additional Files **14**  Additional file 14. List of eQTL results (FDR=5%). eQTLs identified in IL-13 and/or IL-17A-exposed ASMCs at an FDR of 5%

Genes (117): ABHD12, ACP4, AMFR, ARHGAP1, ARHGAP32, AZIN1, B3GLCT, BKGD, BRWD1, C8orf76, CASP7, CAV2, CCN4, CEACAM16, CEP89, CHURC1, CLEC2D, CNTN6, COL15A1, CPNE1, CRIPT, CRYZ, CSRP3, DDX51, DGCR8, DNAJC25, EIF2AK1, EIF5A, ERAP2, ERV3-1, ESPNL, F2RL1, FASTKD5, GPX7, GUF1, HLA-DPA1, HMBOX1, HMGN1, ICE2, IDH1, IL12A, IQCK, KANK1, KCTD10, KDELR3, KIRREL1, KLHL21, KLHL23, LIAT1, LPCAT2, LRRC58, LTB, LTN1, MANBA, MCOLN2, METTL13, METTL27, MGMT, MGST1, MICA, MMP13, MRPL21, NDUFS5, NLRP7, NMRK1, NR1D2, NT5C3B, NUDT2, PEX11G, PGM2, PIGN, PIK3C2A, PLA2G5, PLAG1, PNMA8A, PPIL3, PRPH2, PSG4, PSG7, RAB3B, RAB3D, RABEP1, RASGRF2, REEP3, RPL22L1, S100A10, SCAND1, SGTB, SHB, SHTN1, SLC25A16, SLC25A28, SLC25A30, SLC2A8, SLC35C1, SLC7A9, SMG7, SNX29, SNX6, SRP14, SUCLG2, TAF1B, TBX3, TFG, TMEM107, TOMM5, TRAPPC4, UGCG, USP30, VASP, WDR48, XRN2, ZBED11, ZNF585A, ZNF79, ZSCAN31, ZSWIM7
Column: 13073_2020_759_MOESM14_ESM.xlsx-Sheet1-Unnamed_6

Genes (127): ABHD12, ALDH6A1, AMFR, ANAPC13, AQP11, ATP5IF1, BTBD3, CDKN1B, CDKN2B, CEP89, CERS5, CHURC1, COG6, COL15A1, CPNE1, CRIPT, CRYZ, CWF19L1, CXCL1, DAAM1, DCBLD1, DENND1C, DENND5B, DNAJB7, DRAM2, ECT2, EEF1AKMT3, EFCAB11, EHD4, EIF2AK1, EIF2S2, EIF4E, EIF5A, ELP5, EML4, ENPP2, ERAP2, ESPNL, F2RL1, FAM174B, FBXL5, FBXO48, GPX7, GRTP1, HLA-DPB1, HLCS, HMBOX1, HMGN1, IL22, INTS8, KCTD10, KDELR3, KRT31, LIAT1, LINS1, LRRC58, LRRC8C, LTN1, LYRM4, MANBA, MCMBP, MCOLN2, METTL27, MGMT, MGST1, MICA, MRPL19, NDUFS5, NEIL3, NMRK1, NOS3, NSFL1C, NT5C3B, NUDT2, OR1C1, P2RX6, PGM2, PHF2, PIGN, PIGP, PIK3C2A, PNMA8A, PPIL3, PPP1CB, PRKCD, PSEN2, PSG4, RAB3B, RABEP1, RNASET2, RPL22L1, SAR1A, SGTB, SHC3, SHTN1, SLC36A1, SMG7, SNX19, SPOCK2, SPSB2, SRGAP1, SRP14, SST, TAP2, TFG, THAP6, THEM4, THOC5, TIMCC, TIMM10, TMEM107, TOMM5, TRAPPC4, TTC39C, UBE2L3, UNC50, VEPH1, VEZT, WDR6, WDSUB1, XRN2, ZBED11, ZNF197, ZNF283, ZNF333, ZNF585A, ZSWIM7
Column: 13073_2020_759_MOESM14_ESM.xlsx-Sheet1-Unnamed_11

Genes (83): AP3B1, ARHGAP23, ARL6IP5, ASB3, ASIC2, ATG4D, BACH1, BCL3, CALR3, CARD8, CDX2, CES5A, CETP, CLDN14, CLEC16A, CLEC2B, CLPTM1L, COTL1, COX10, CSF2RB, DDHD1, DNASE1L3, ECI2, EFCAB13, EML6, FAM216B, FHAD1, FN3K, FOXF2, FOXO1, FOXO6, GCNT2, HEXIM1, ICAM2, ID4, IQCF1, ITGA1, ITPR1, KCNJ16, KRT16, LACC1, LLGL2, LMCD1, LRCH1, LRRFIP2, MAGI1, MAP3K7CL, MKNK2, MYO18A, MYO1D, NCF4, NDUFAF1, NEURL4, NFIC, NIN, NRXN3, OSBPL10, PDXDC1, PISD, PIWIL3, PLOD1, PRKCB, PRKCE, PRPSAP1, PSMA6, RBMS3, RERE, RFT1, SLC25A26, SOCS1, SPTBN1, STK40, TAFA1, TGFB3, TGFBR2, THADA, TPH1, TRANK1, UBALD2, UNC13A, WSCD1, ZNF586, ZNF626
Column: 13073_2020_759_MOESM19_ESM.xlsx-Sheet1-Unnamed_5
Caption: and all four of those SNPs are both meQTLs and coQTLs (see Additional File **19**)  Additional file 19. Loci enriched in the UK Biobank childhood-onset asthma GWAS. Summary of the 99 loci enriched in UK Biobank childhood-onset asthma GWAS

Genes (290): ACACA, ACTN1, ACVRL1, ADAM8, ADCY7, ADCY9, ADH1B, ADH5, ADM, ADORA2B, ADRB2, AGT, ALDH2, ALOX5AP, ALPL, ANXA1, ANXA4, ARRB1, ATF6B, ATG5, ATG7, ATP2A2, AVPI1, BDKRB1, BDKRB2, BDNF, BIRC5, BMP2, BSDC1, C5, CASP1, CCDC174, CCL11, CCL13, CCL26, CCL7, CCL8, CCND1, CD200, CD274, CD55, CDC42, CDH4, CDK4, CDKN2A, CDKN2B, CFH, CFI, CHN2, CLCA1, CLEC16A, COG6, COL6A5, COMMD10, CPEB2, CREB1, CREB3L2, CREB5, CREBBP, CRH, CRIM1, CSF2, CSK, CTNNBL1, CTTN, CXCL1, CXCL12, CXCL2, CXCL5, CXCL6, CXCL8, CYP1B1, CYP2E1, CYP3A7, DAP3, DCAF4, DCBLD2, DEXI, DOCK1, DUOX1, DUSP1, EDN1, EDNRA, EDNRB, EGFR, EGR1, ELAC2, EPB41L2, ERBB2, ERO1B, ETV5, EZR, F2R, F2RL1, FADS1, FADS2, FAM20B, FANCC, FAS, FBN2, FBXL7, FKBP4, FKBP5, FOS, FRMD4A, FYN, GATA2, GBE1, GCLM, GLCCI1, GNAQ, GNPDA2, GPR37, GRAMD1B, GRB2, GSTO1, GSTO2, GYPC, HAT1, HAVCR2, HDAC1, HLA-A, HLA-DPA1, HMOX1, HNMT, HRH1, HSP90AA1, HSP90AB1, HTR2A, IFNAR1, IL10RA, IL10RB, IL11, IL12A, IL17RA, IL1A, IL1B, IL27RA, IL33, IL33R, IL4R, IL6, IL7R, INSIG2, IRAK2, IREB2, IRF1, IRS2, ITPR1, ITPR3, JAK1, JAM3, KCNS3, KEAP1, KIDINS220, KIT, KITLG, LEMD2, LEP, LOX, LRRC32, LY96, MAP3K1, MAPK1, MAPK3, MCC, METTL22, MICA, MICB, MKI67, MMP1, MMP12, MMP19, MMP2, MMP3, MTHFR, MUC1, MYB, MYH13, MYLK, NAT1, NCF2, NDFIP1, NEDD4L, NEFL, NEGR1, NFIX, NFKB1, NFKBIB, NGF, NOD1, NOTCH4, NQO1, NR4A1, OSGIN2, PDE4B, PERP, PFKFB3, PID1, PIGN, PKDCC, PLAU, PLAUR, PLCB1, PLCL1, PLEKHG3, POLR1H, PRKCE, PRKCH, PRMT3, PSMA3, PTGDR2, PTGER1, PTGER2, PTGER4, PTGS1, PTGS2, PTPN22, PTPRD, PTPRE, PXYLP1, RAB1A, RGS2, RGS5, RIOX2, RUNX1, S1PR1, SCG2, SEMA5A, SERPINA3, SERPINE1, SETDB2, SFRP1, SGK1, SH3GL3, SLC1A1, SLC22A15, SLC22A23, SLC25A46, SLC26A4, SLC39A11, SMAD3, SMAP2, SNN, SOCS1, SOCS2, SOCS3, SOCS5, SOX9, SPATA13, SPATS2L, SPP1, SREBF1, STAT3, STIP1, STK10, SULF1, TAC1, TAP2, TBC1D9, TCF12, TGFBR3, THSD4, TIMELESS, TLE4, TLN1, TLR4, TMEM132B, TNC, TNFRSF10B, TNFRSF11B, TNFRSF14, TNFRSF1B, TNFRSF21, TNFSF10, TNFSF13B, TNFSF4, TNIP1, TNS1, TOP2A, TP53, TRPA1, TSC22D2, TTF2, UBE3C, UST, VCAM1, VDR, WDR36, ZSCAN31
Column: 13073_2020_759_MOESM6_ESM.xlsx-Sheet1-Additional_File6_Differentially_expressed_genes_that_are_also_associated_with_asthma_GWAS_catalog
Caption: genes compared to all genes expressed on the array (Fig. 2a and Additional File **6**)  Additional file 6. Differentially expressed genes that are also associated with asthma (GWAS catalog). Genes previously identified as being associated with asthma were compared to the list of genes differentially expressed in response to IL-13 and/or IL-17 compared to vehicle

Genes (95): ADORA2B, ADRB2, ALCAM, ALPL, ANXA1, ATP2A2, BDKRB1, BDKRB2, BIRC5, BMP2, CCL11, CCL13, CCL2, CCL7, CCL8, CFH, CFLAR, CMKLR2, CREB5, CRIM1, CSF2, CTSS, CXCL1, CXCL16, CXCL2, CXCL5, CXCL6, CXCL8, CYFIP2, CYP27A1, DCBLD2, EDNRA, EDNRB, EZR, F2R, F2RL1, FADS1, FADS2, FKBP5, FRMD4A, FYN, GYPC, IFNAR1, IL10, IL11, IL18R1, IL1A, IL1B, IL1R1, IL1RN, IL4R, IL6, IRAK2, IRAK3, ITPR1, KDM5B, LOX, LY96, MET, MICA, MKI67, MMP1, MMP2, MYLK, NALF1, NFKB1, NGF, NR3C2, ORMDL3, OSGIN2, PID1, PTGER2, PTGS2, PTPRE, RAB31, RASAL2, RGS5, RUNX1, SERPINE1, SLC22A15, SLC22A4, SLC25A46, SOCS1, SPATS2L, STAT4, TIMELESS, TLE4, TMTC2, TNC, TNFRSF14, TNFSF4, TNIP1, TOP2A, TRPA1, TTF2
Column: 13073_2020_759_MOESM6_ESM.xlsx-Sheet1-Unnamed_4

Genes (297): ACACA, ACAN, ACP1, ACTN1, ACVRL1, ADAM23, ADAM8, ADCY7, ADH1B, ADH5, ADM, ADORA2B, ADRB2, AGT, ALDH2, ALOX5AP, ARRB1, ATF6B, ATG7, BDKRB1, BDKRB2, BDNF, BIRC5, BMP2, C3, C5, CADM1, CASP1, CCL11, CCL13, CCL2, CCL26, CCL7, CCL8, CCND1, CCS, CD274, CDC42, CDH4, CDK4, CDKN2B, CEP68, CFH, CFI, CFLAR, CHN2, CLCA1, CLEC16A, CMKLR2, COG6, COL6A5, COMMD10, CPEB2, CREB1, CREB3L2, CREB5, CREBBP, CRH, CRIM1, CSK, CSNK2A1, CTH, CTNNBL1, CTSS, CTTN, CXCL1, CXCL12, CXCL16, CXCL2, CXCL6, CYP1B1, CYP3A7, DAP3, DCBLD2, DEXI, DKK1, DOCK1, DTD1, DUOX1, DUSP1, EDN1, EDNRA, EDNRB, EGFR, EPB41L3, EPHB6, ERBB2, ERO1B, ETV5, EZR, F2RL1, FADS1, FADS2, FAIM2, FAM20B, FANCC, FAS, FBN2, FBXL7, FKBP4, FKBP5, FRMD4A, FYN, GATA2, GBE1, GCLM, GLCCI1, GNPDA2, GPR37, GRAMD1B, GRB2, GRK5, GSTM3, GSTO1, GSTO2, GYPC, HAVCR2, HLA-A, HLA-DPA1, HLA-DRA, HLA-E, HMOX1, HNMT, HRH1, HSP90AA1, HSP90AB1, HTR2A, IL10RA, IL10RB, IL12A, IL17RA, IL18, IL18R1, IL19, IL1A, IL1B, IL1RN, IL24, IL27RA, IL33R, IL4R, IL6, IL7R, INSIG2, IRAK3, IREB2, IRF1, IRS2, ITGB2, ITPR1, ITPR3, JAK1, JAM3, KCNS3, KDM5B, KIT, KITLG, LEMD2, LEP, LEPR, LOX, LRRC32, LY96, MAP3K1, MAPK1, MAPK3, MCC, MET, MICB, MKI67, MMP1, MMP12, MMP19, MMP2, MMP3, MUC1, MYH13, MYLK, NDFIP1, NEDD4L, NEFL, NEGR1, NEK7, NFE2L2, NFIX, NFKB1, NFKBIB, NGF, NOD1, NOTCH4, NQO1, NR3C2, NR4A1, OPN3, ORMDL3, OSGIN2, PBX1, PDGFC, PDGFRA, PERP, PGAP3, PIAS4, PID1, PIGN, PLAU, PLAUR, PLCB1, PLCB2, PLCL1, PLEKHG3, POLR1H, PRKCE, PRKCH, PRMT3, PSMA3, PSMB8, PSMD3, PTGDR2, PTGER1, PTGER4, PTGS1, PTGS2, PTPN22, PTPRD, PTPRE, PXYLP1, RAB1A, RASAL2, RGS2, RGS5, RUNX1, S1PR1, SCG2, SEMA5A, SERPINA3, SERPINE1, SETDB2, SFRP1, SGK1, SH3GL3, SLC1A1, SLC22A15, SLC22A23, SLC22A4, SLC25A46, SLC39A11, SMAD3, SMAP2, SNN, SOCS1, SOCS2, SOCS5, SOX9, SPATA13, SPATS2L, SREBF1, STAT3, STAT4, STIP1, STK10, SULF1, TAC1, TAP2, TBC1D9, TCF12, TGFBR3, THSD4, TIMELESS, TLE4, TLR4, TLR5, TMEM132B, TNC, TNFRSF10D, TNFRSF11B, TNFRSF14, TNFRSF1B, TNFRSF21, TNFSF10, TNFSF13B, TNFSF4, TNIP1, TOP2A, TP53, TRPA1, TSC22D2, TTF2, TUSC3, TXNRD1, UBE3C, UST, VCAM1, VDR, WDR36, WWOX, YWHAB, ZSCAN31
Column: 13073_2020_759_MOESM6_ESM.xlsx-Sheet1-Unnamed_8

Genes (1010): AACS, ABCA6, ABCA8, ABHD12, ABHD17C, ABHD5, ABHD8, ABI3BP, ABL1, ABLIM3, ABTB1, ACAD8, ACAT2, ACKR3, ACO1, ACSS2, ACTB, ACTN4, ADAM17, ADAMTS5, ADAMTSL4, ADGRG1, ADGRL2, ADISSP, ADK, ADORA2B, ADRB2, AGTRAP, AKAP12, AKR1B1, AKTIP, ALCAM, ALKBH6, ALPK2, ALPL, ALPP, ALYREF, ANGPTL2, ANKRD10, ANKRD13A, ANKRD33, ANKRD37, ANLN, ANXA1, ANXA13, ANXA2, APCDD1L, APOBEC3B, AQP11, ARHGAP11A, ARHGAP22, ARHGAP23, ARHGAP24, ARHGAP33, ARHGEF19, ARID3A, ARIH2, ARL4C, ARL6IP6, ARMC10, ARPC1A, ARPC5, ARPP19, ASB1, ASB13, ASF1B, ASPM, ASS1, ATAD2, ATL3, ATMIN, ATP2A2, ATP2B4, ATP5PB, ATP6V1C1, ATP6V1D, ATP8B4, AUNIP, AURKA, AXL, AZI2, BAALC, BAMBI, BAZ2B, BCAR3, BCAT2, BCL3, BCL9, BCS1L, BDKRB1, BDKRB2, BEND6, BEST1, BFSP1, BHMT2, BIN1, BIRC2, BIRC5, BKGD, BLM, BMP2, BMP6, BORA, BTG1, C11orf96, C14orf132, C18orf54, C1QTNF1, C1orf198, C3orf52, C4orf46, C5orf46, C6orf89, C9orf40, C9orf50, CA12, CALM2, CALM3, CAMK1, CAMK2D, CAPN2, CARHSP1, CAV1, CBX5, CCDC14, CCDC15, CCDC18, CCDC24, CCDC34, CCDC80, CCDC85A, CCDC86, CCL11, CCL13, CCL2, CCL20, CCL7, CCL8, CCNA2, CCNB1, CCNB2, CCND3, CCNE2, CCNF, CCP110, CD302, CD37, CD82, CDC25C, CDC42EP2, CDC42EP3, CDC42EP4, CDC45, CDC7, CDCA2, CDCA3, CDCA4, CDCA5, CDCA7, CDCA8, CDIN1, CDK1, CDK2, CDKN3, CDO1, CDT1, CEBPB, CEBPD, CEMIP, CENPA, CENPE, CENPF, CENPK, CENPL, CENPQ, CENPT, CENPW, CEP128, CEP55, CEP57L1, CEP78, CFAP36, CFAP69, CFH, CFLAR, CH25H, CHAC2, CHAF1A, CHAF1B, CHEK1, CHI3L2, CHMP1B, CHST12, CIART, CKAP2, CKAP2L, CKAP5, CKB, CLBA1, CLDN1, CLDND1, CLIC1, CLIC6, CLIP3, CMC2, CMKLR2, CNKSR3, CNN1, CNTNAP1, COBLL1, COL10A1, COL16A1, COL7A1, COPRS, COPS3, CORO1C, COXFA4L3, CPAP, CPT1C, CRADD, CREB5, CREG1, CRIM1, CRISPLD2, CS, CSF2, CSNK1E, CSPG4, CTDSPL2, CTNNAL1, CTR9, CTSF, CTSK, CTSL, CTSS, CUTC, CWF19L2, CXCL1, CXCL16, CXCL2, CXCL5, CXCL6, CXCL8, CYB561A3, CYB561D1, CYB5A, CYC1, CYFIP2, CYP26B1, CYP27A1, CYP2A13, CYTH2, DCAF8, DCBLD2, DCLRE1B, DDAH1, DDIAS, DEDD2, DENND2A, DEPDC1B, DERA, DHCR7, DHX40, DIAPH1, DIAPH3, DIP2B, DIRAS3, DLGAP5, DLL1, DMAC1, DNAJB9, DNAJC12, DNAL4, DNER, DNMT1, DOK5, DOLPP1, DONSON, DPP4, DRAM1, DRAP1, DSN1, DTL, DUSP14, DUSP6, DUT, E2F2, E2F7, EBNA1BP2, ECT2, EDNRA, EDNRB, EEF2K, EFHD2, EFNB3, EHBP1, EHD4, EIF2B1, EIF4G2, ELMO2, ELOVL4, ENDOD1, ENOPH1, ENOSF1, EPAS1, EPHB1, EPM2AIP1, ESM1, ESPNL, ETFDH, ETS2, EVA1A, EVL, EXO1, EXOSC10, EXOSC3, EXOSC9, EXTL3, EYA4, EZR, F2R, F2RL1, FADS1, FADS2, FAM110B, FAM111A, FAM117B, FAM149B1, FAM180A, FAM20A, FAM216A, FAM234A, FAM43A, FAM89A, FANCG, FBXO5, FCGRT, FCMR, FDFT1, FDPS, FGF2, FGF5, FGF7, FGL2, FHOD3, FIGNL1, FIRRM, FKBP5, FLNC, FLOT1, FLRT2, FLRT3, FMN2, FN3KRP, FNDC3B, FOLR3, FOSL1, FOXF2, FOXM1, FOXQ1, FRMD4A, FRMD5, FSTL3, FTH1, FYN, FZD9, G0S2, GAB2, GABARAPL1, GABBR2, GALNT12, GALNT5, GAREM1, GAS2L3, GATAD2A, GCAT, GDF15, GEMIN6, GINS2, GINS3, GIPC1, GLDN, GLIPR2, GLIS3, GLOD4, GLRX3, GMNN, GNG11, GPD1L, GPER1, GPR68, GRAMD1A, GRAMD2B, GRN, GTPBP8, GYPC, H2AX, H2AZ1, H2BC21, HACD1, HACD2, HADH, HASPIN, HAUS8, HBP1, HCFC2, HEG1, HELLS, HES4, HES6, HIRIP3, HJURP, HK1, HMCES, HMGB2, HMGCS1, HMMR, HNRNPAB, HOXA5, HROB, HS3ST3A1, HSD17B14, HSD17B2, HYLS1, ICA1, ID2, IER3, IER5, IFIT3, IFNAR1, IGDCC4, IGFBP2, IGIP, IL10, IL11, IL17RD, IL18R1, IL1A, IL1B, IL1R1, IL1RN, IL4R, IL6, INCENP, INF2, IQCC, IRAK2, IRAK3, IRX2, ISG20, ISOC1, ITGB1BP1, ITPR1, ITPRID2, JPT1, KATNIP, KCNJ8, KDM5B, KIAA0586, KIAA1328, KIF11, KIF14, KIF15, KIF18A, KIF20A, KIF20B, KIF22, KIF2C, KIFAP3, KIFBP, KLHL2, KLHL36, KLHL42, KNL1, KNTC1, KRABD3, KRT19, KRT7, KYAT3, KYNU, LAMB1, LBH, LCE2A, LGALS1, LGMN, LIF, LIN54, LIN9, LIPG, LIX1L, LMCD1, LMNA, LMNB2, LNPK, LOX, LOXL1, LRR1, LRRC73, LRRC75B, LRRFIP2, LRRN3, LSM2, LSM3, LSS, LY96, LYAR, LYN, LYRM2, LZTFL1, MAFF, MAMSTR, MANF, MAP3K8, MAPKAP1, MASTL, MBOAT7, MCM10, MCM2, MCM3, MCM4, MCM6, MCM7, MCRIP2, MCU, MEDAG, MEF2D, MELK, MET, METTL25, MFAP1, MGARP, MGME1, MIA, MICA, MIS18A, MIS18BP1, MISO1, MKI67, MMAB, MMP1, MMP2, MND1, MNS1, MOAP1, MOK, MPC2, MPRIP, MR1, MRE11, MRGPRF, MRPS6, MSC, MSMO1, MSRB2, MT1F, MT1G, MT1H, MT1M, MT1X, MTF1, MTFR2, MTHFD2, MTLN, MVD, MXD1, MXD3, MXD4, MYL6, MYLK, MYOF, MYPOP, MZF1, MZT1, NAA20, NAB1, NABP1, NALF1, NAT14, NAT9, NAV2, NAV3, NBL1, NCALD, NCAPD2, NCAPD3, NCAPG, NCOA7, NDC1, NDN, NEFM, NEK2, NEMP1, NEU1, NFIL3, NFKB1, NFKBID, NFKBIZ, NGF, NHLRC2, NICN1, NIF3L1, NINJ1, NIPAL3, NLGN2, NLRX1, NNMT, NOP10, NOP53, NPAS1, NR1H3, NR2C2AP, NR3C2, NRAS, NRCAM, NTNG1, NUDT1, NUF2, NUP107, NUP205, NUP35, NUP43, NUP85, NUSAP1, NXT1, OCEL1, OIP5, OLFML2A, OPLAH, ORMDL3, OSBPL10, OSBPL2, OSBPL6, OSGIN2, P2RX6, P4HA2, PA2G4, PAK1, PAK1IP1, PAMR1, PANK1, PANX2, PAPPA, PAQR4, PARP2, PARPBP, PAXX, PBK, PBX3, PCGF2, PCLAF, PCMT1, PCNA, PCNX1, PCOLCE2, PCSK9, PCYOX1L, PCYT2, PDLIM3, PDSS1, PDZRN3, PEA15, PEG10, PER2, PER3, PEX2, PFKP, PGF, PGM5, PHLDA3, PHLPP2, PHTF1, PI3, PI4K2B, PID1, PIMREG, PITHD1, PKIA, PKMYT1, PLA2G15, PLA2G3, PLAT, PLCE1, PLEK2, PLGRKT, PLK1, PLK4, PLPP5, PLXNB1, PMP22, PNPLA8, POC1A, POLA2, POLE2, POLQ, POLR1E, POLR3C, POLR3G, PPIH, PPIL1, PRADC1, PRC1, PRDM1, PRDX5, PRICKLE2, PRIM1, PROCR, PRPF3, PRRT3, PRSS23, PRXL2A, PRXL2C, PSG4, PSG6, PSG7, PSG9, PSMB10, PSMC3IP, PTGER2, PTGS2, PTPRE, PURB, PYGO1, QPRT, RAB31, RAB32, RAB38, RAB3B, RAB7A, RAB8A, RABL3, RACGAP1, RAD51AP1, RAD51AP2, RAD54L, RALA, RANBP1, RANGAP1, RAP1GDS1, RAPH1, RASAL2, RASD1, RASSF1, RBBP8, RBM14, RCAN3, RDH10, REEP6, RFC2, RFC3, RFC4, RFC5, RFTN2, RFWD3, RGMB, RGS18, RGS5, RGS7, RHBDD2, RHBDF1, RHOB, RIC8A, RILPL2, RMDN3, RMI1, RMI2, RNASEH2A, RNASET2, RND2, RNF149, RNF182, ROR2, RPA1, RPA3, RPF2, RPL28, RPL39L, RPS15, RPS24, RPS6KA4, RRAS2, RRM1, RRP15, RRP8, RSL24D1, RTN4IP1, RUMY2, RUNX1, SAC3D1, SACK1D, SC5D, SCAND1, SCARB1, SCD, SCN4B, SCN9A, SCRT1, SEC16A, SEL1L3, SEMA6A, SERGEF, SERPINB7, SERPINE1, SGO1, SGO2, SH2D4A, SH2D5, SH3BP1, SH3PXD2A, SH3PXD2B, SHC3, SHISAL1, SIDT2, SIK3, SIN3B, SIRPA, SIVA1, SIX5, SKA1, SKA2, SKA3, SLC11A2, SLC14A1, SLC15A3, SLC18B1, SLC19A3, SLC22A15, SLC22A4, SLC25A1, SLC25A12, SLC25A19, SLC25A4, SLC25A46, SLC26A6, SLC27A3, SLC29A1, SLC2A1, SLC2A6, SLC30A1, SLC30A7, SLC38A2, SLC39A10, SLC39A14, SLC39A8, SLC3A2, SLC43A2, SLC43A3, SLC44A5, SLC50A1, SLC7A1, SLC7A5, SLC7A7, SLTM, SMAGP, SMC2, SMIM13, SMIM14, SMOX, SMTN, SMYD3, SNAP25, SNCA, SNRPA, SNRPB, SNRPD1, SNTB1, SNX27, SOCS1, SOX4, SP110, SPAG5, SPATC1L, SPATS2L, SPDL1, SPON1, SPRY1, SPTSSA, SQLE, SQSTM1, SRSF2, ST3GAL1, STAT4, STC1, STEAP2, STK17B, STK36, STXBP6, SUCLG1, SUSD6, SV2A, SYBU, SYF2, SYNC, SYNJ2, SYNM, TAF5, TAGLN3, TBC1D17, TBC1D2, TCF7, TDRD7, TEDC2, TEK, TESK1, TEX30, TFDP1, TGM2, THAP10, THBD, TIMELESS, TIMM21, TIMM23, TIPE3, TIPIN, TK1, TKFC, TLCD1, TLE1, TLE4, TLN2, TM7SF2, TMCO1, TMEM106C, TMEM109, TMEM126B, TMEM132A, TMEM14A, TMEM170B, TMEM184B, TMEM205, TMEM216, TMEM71, TMEM91, TMEM97, TMPO, TMTC2, TNC, TNFAIP2, TNFRSF14, TNFSF4, TNIP1, TNS3, TOP2A, TOX2, TP53INP2, TPST1, TPX2, TRAF3IP2, TRANK1, TRERF1, TRIB1, TRIB3, TRIM38, TRIP13, TRNP1, TRPA1, TSKU, TSPAN9, TTF2, TTK, TUBA1A, TUBA1C, TUBB2A, TUBB4B, TUBB6, TUBGCP4, TXNIP, TYMS, UBALD1, UBE2T, UBR7, UCHL5, UGGT2, ULK1, UNC13A, USP24, VASH1, VDAC3, VEGFC, VHL, VOPP1, VPS26C, VPS29, VPS37C, VPS9D1, VWA5A, VWF, WBP2, WBP4, WDR4, WDR41, WDR76, WFS1, WIPI1, WNT5A, WNT5B, XPO1, YWHAH, ZC3H12A, ZC3H12C, ZC3HAV1, ZDHHC1, ZMYM2, ZNF385D, ZNF581, ZNF721, ZNF823, ZNF827, ZSWIM5, ZSWIM7, ZWILCH
Column: 13073_2020_759_MOESM4_ESM.xlsx-IL13-Unnamed_4
Caption: robust transcriptional response to these asthma-promoting cytokines. Compared to vehicle exposure alone, IL-13 induced **4**  Additional file 4. List of differentially expressed genes in response to cytokine exposure (FDR<1%). Transcripts differentially expressed in response to IL-13 and/or IL-17 compared to vehicle (FDR<1%)

Genes (12): BIRC3, CASZ1, CXCL1, CXCL2, IER3, MAP3K8, NFKBIA, NFKBIZ, RELB, TNFAIP3, ZC3H12A, ZC3H12C
Column: 13073_2020_759_MOESM5_ESM.docx-0-
Caption: robust transcriptional response to these asthma-promoting cytokines. Compared to vehicle exposure alone, IL-13 induced 410**5**  Additional file 5. Comparison of transcriptional responses to IL-17 from another study. Genes reported by Dragon et al. to be up-regulated in response to IL-17 exposure

Paper: PMC7370514
